Paper: PMC3314672
Gene lists read by software from the paper's tables and supplementary files (Rummagene). Names were converted to human gene symbols, whatever the organism studied; row order is not kept.

Column: pone.0033626.pdf-1-Genes
Genes (5): CXCL1, GAPDH, TNF, CCN2, CCL2
